Paper: PMC6687577
Gene lists read by software from the paper's tables and supplementary files (Rummagene). Names were converted to human gene symbols, whatever the organism studied; row order is not kept.

Column: v1.xml-Table_3-Gene_ID; v1.xml-Table_3-Alias
Genes (14): ANGPTL4 ATG9B CCNE2 CD36 CEBPA DDIT3 ELOVL4 ELOVL7 HHIP IRS2 KRT5 PCNA PLIN2 SQSTM1
